Paper: PMC12292574
Source: Rummagene, which extracts columns of genes from supplementary tables. Genes are given as human symbols even where the study used another organism, and not in the table's order.

Column: biology-14-00759.nxml-Table_2-Gene_Name
Genes (8): ASNS ATF4 CASP3 CHUK GADD45A LBP MYD88 TRAF3
